Source: Rummagene, which extracts columns of genes from supplementary tables. Genes are given as human symbols even where the study used another organism, and not in the table's order.

Genes (14): DUSP18, CCR7, LEF1, FHIT, ZMAT5, SEC14L3, ASCC2, PAQR8, EPHX2, THOC5, TRABD2A, SF3A1, MTMR3, NIPSNAP1
Column: fmed-08-708644.nxml--Unnamed_1; fmed-08-708644.nxml--Unnamed_2
Caption: and THOC5 and 6 trans-eQTL effects genes (FHIT, CCR7, EPHX2, LEF1, PAQR8 and TRABD2A) (**Table 3**)  eQTL analysis to identify rs12537 associated genesENSG00000100325ENSG00000184117ENSG00000100330ENSG00000100319ENSG00000100012ENSG00000167065ENSG00000099995ENSG00000100296ENSG00000189283ENSG00000126353ENSG00000120915ENSG00000138795ENSG00000170915ENSG00000186854

Paper: PMC8355624
